Paper: PMC7288737
Source: Rummagene, which extracts columns of genes from supplementary tables. Genes are given as human symbols even where the study used another organism, and not in the table's order.

Column: supplementary_data4_superenhancers_mjz114.xlsx-SE_genes_with_DE_ATAC-Superenhancer_associated_genes_with_differential_ATAC_sites_in_STAG2-null-A_cells
Caption: genes included those encoding cell lineage markers or transcription factors (Supplementary Figure S10 and **Data S4**)  Click here for additional data file
Genes (747): SLC35E2B, CCNT1, ST8SIA6, SECTM1, ACTR3C, MANBA, SETD1B, SEPHS1, MSL1, AP2A1, CRTAM, HNRNPD, RPN1, ARL5A, JADE2, LMNA, KCNJ1, FSCN1, CARD19, GALNT2, ANKRD12, TRA2B, TRMO, GLRX, UBE2D3, FXYD2, ITGB6, BACC1, IL6, H4C8, AP5Z1, TNRC18, GNAI2, MYL12A, MIDEAS, EPGN, CR1L, ATXN7, DPYD, DGCR8, OR4D9, EMP3, ZGLP1, FGR, ARL15, RPS6KA1, H2BC6, CCDC97, GPX1, DPY19L1, ACTN4, GNA15, HSPA1B, GLYAT, CTSZ, MYLK4, SPIDR, BICD2, GFOD1, NINJ1, B4GALT6, CAP1, SRSF3, DYNC2I1, TLR2, CCM2L, NPR3, ABHD16A, NFKBIA, RALGDS, SKIDA1, MNT, GATA2, CD74, MDM4, WDR1, NRDC, HOXB1, PLAC9, EVL, LETM2, TRIM69, USP35, ZNF692, STPG4, AMZ2, MTMR6, MAFB, PICALM, ZNF764, MRPS10, GDF15, RNF19B, IER2, CPSF7, RPP14, CAPN2, H2AC20, NFX1, TRIM25, DRC7, DNAJC9, GM2A, NFAM1, WDFY2, PHF21A, GPR65, SPMIP3, AK2, PTPN6, BUB1, PTGER2, IL10RA, LRRC27, TXNRD1, PIGV, IGF2BP1, WDFY1, MED25, CEBPA, GPBP1L1, KDM6B, SACK1A, ZKSCAN3, NOTCH2NLA, HMSD, HK2, RNF135, DHRS7B, UBC, KLLN, YY1AP1, FARSA, ICAM4, GPR137, RBM4, SCGB1A1, B2M, AMD1, DCAKD, BAZ2A, MLLT6, NEK9, FBXL5, APLP2, PISD, HCK, RTN4, GLI4, GNB1L, CX3CR1, CCR1, CORO6, PTPN7, TNFRSF10B, TRIM8, PLEKHG2, CSNK1E, AFF1, SMG9, BCL2A1, RSRP1, RBM14, USP10, ATXN7L3B, CLEC10A, EGFL7, HOXB8, WBP2, CCDC117, EIF4A1, HNRNPC, BCL6, FBXL22, GHRH, SMG7, ALG2, MLEC, CBFA2T3, SELENOO, MNDA, ADGRG3, UBA7, NFYC, PTP4A2, C5orf58, PCBP1, TMOD3, ARL8B, YY1, AGO4, AGPAT3, N4BP2, UNC13D, METTL2B, H2AC7, SH3TC1, ZNF750, KANSL1, EFHD2, KLHL6, MAT2A, RNF220, MAP3K1, ATOX1, CREB3L2, DNAJB12, MPZL3, ZC3H4, C21orf58, SETD5, TCIRG1, PWWP2B, GHSR, MIMS2, BCL2L13, COQ2, RPRD2, ST6GAL1, FGD2, ADORA3, SEC62, ATG7, MYBPC3, SLA, PTBP1, SLC16A3, SLC29A3, NBAS, MARF1, CYTH4, EPB41L3, MCFD2, RANBP1, CALM2, TBC1D22A, MPEG1, CHD9, HBG1, BCOR, SLC12A6, CASS4, MARK3, FAM133B, RBM39, CHMP1B, MED15, CYP2A7, EEF1G, PTMA, RIC8A, ERF, FTL, ARF6, CASP1, LY86, TXLNB, GPANK1, SSR1, PPP4R3A, PNKP, MINDY1, NCOR2, LRRN2, DHX16, ETV6, CPEB4, CYRIA, ENO1, CTRC, IGLL5, CLN3, ARID1A, SMCO1, SYVN1, IRF4, TXNRD2, BLOC1S4, RASSF5, PTPN1, USP20, HNRNPF, PTTG1IP, SH2D6, SLC25A19, GATAD2A, YPEL1, CPB2, PGS1, SRSF5, ABCC6, SPG7, CEP295NL, GNAL, UBAP2L, COX4I2, CRELD2, ITGB2, ZNF474, C10orf105, TSPAN14, ZSWIM7, ARAP1, TXNIP, KLHDC10, DHRS3, SMIM3, PPP1R15A, SEC22B, NR1D1, ORC1, NEK1, DBNDD1, BTN3A3, OSTF1, OR2V2, LOX, SPAAR, BANP, RBM7, ZBTB7B, SLC37A2, DARS1, RASGEF1B, CEP170, RTN2, AOAH, MCL1, PIK3CG, VILL, TMPO, HLA-DRB1, TAGAP, CYRIB, SLC43A2, STARD13, TLR6, CCNL1, ARHGAP6, HBG2, H2AC8, NBR1, RSPH9, CTDSP1, CYP21A2, HECTD1, SLC20A1, MEIS1, CD93, CIAO2A, RHOQ, RPS3, FCGR3A, VMP1, WEE1, SETD1A, NRROS, ALDOA, SLC15A4, PTRHD1, EED, XCR1, IRF2BP2, LITAF, STXBP5, UBALD1, PPCDC, FAM117A, S100A11, GPCPD1, HAAO, GSAP, CELF6, SIRT4, GPR3, WRAP53, CD2, EMSY, HMBS, HCST, SPOP, RMC1, PPIF, YDJC, MAD2L1BP, EWSR1, IRAK3, PPIL4, HIRA, PPP1R3E, PTPN2, RNF123, CRTC2, OR2B11, DOCK2, CTNNBL1, PLEK, C21orf91, HTR1F, OR6N2, CCND3, CERS2, PEDS1-UBE2V1, HOOK2, PPP4C, IFNGR2, SELL, HLA-DMA, PEDS1, TKFC, CHCHD4, RAB10, XXYLT1, CD300LB, PDE4DIP, ZC3H7A, AP3M2, IQSEC1, LTC4S, SRSF10, SPEN, CHD1, ATOH8, ZNF207, COL8A2, SLC1A5, NBPF10, IFT80, CD180, SMCHD1, TMPRSS5, FERMT3, TANK, PPP1R15B, H4C14, FRAT2, PIM3, H4C15, COPS5, TMC6, RFX3, BEST1, USP32, SRSF4, IL40, ZNF436, CYTIP, ZNF526, MAG, SIRT7, SMYD3, SPTBN5, LSM10, TFRC, PYCR2, FCGR3B, GATD3, CHMP2A, PTPN12, GADD45A, THUMPD1, CCDC200, DENND2D, SNAP23, TRPS1, TNFAIP3, PHF13, CHD4, RSPH1, ZBTB17, FBRS, ENSA, FCGR2B, MBNL2, TRIM55, LRRC17, ZNF768, DSCAML1, TUBB, SLC35E1, ARRDC3, LRP12, PROC, MAP3K8, HDGF, LPAR6, GAPDH, SLC46A2, HRH2, TGFBR2, GTPBP2, H2BC17, PPT1, HVCN1, PDCD4, ST3GAL2, ASH1L, FNDC1, PRKCZ, SRSF11, ZC3HAV1L, ZBTB7A, CIB3, INSYN2B, PTGES3, INTS13, GSG1, GGA2, F11R, THAP2, CISD2, PRKCD, CALML5, IRF2, MSI2, SAMD4A, HOXB9, HSPA5, USP34, C14orf93, ALDH2, FUZ, RUNX1, ANKRD13D, PLAC8, MYO9B, NOTCH1, MGRN1, GPSM3, LAPTM4A, TNFSF8, TET3, TK2, MBOAT1, DUSP10, NFE2L2, SSBP4, EPM2AIP1, PTRH2, ZNF696, HSP90AB1, CNBP, DDIAS, MAP1LC3B2, PNRC2, EHD1, SLC71A2, NKIRAS2, RPS9, APOLD1, USF1, EAPP, NFKBID, STAT3, PHF12, SLC9A8, INKA1, MRLN, CD46, DYRK1A, RPL27A, FAR2, BCLAF1, RAB8A, SNX9, KLF6, PCNT, LPXN, H2AC15, TP53, MACC1, FAM107B, SRSF1, ARSG, MARCHF3, P2RY6, GRB2, NFE2, NEK8, TMA16, DDB1, AKIRIN2, MAN1A1, GNAQ, CSGALNACT2, USP15, PPFIA3, P2RY2, CCDC85B, MAZ, ARPC2, IZUMO4, FDXR, MUS81, KAZN, DDX39A, NCF4, ELL, EPG5, BAX, STT3B, SMARCD2, DDX42, YWHAG, RHOB, COLGALT2, ASAH2, PFN1, METTL9, FRAT1, MACO1, DTNBP1, TPCN2, RPL35, NIBAN2, SQOR, PRP4K, DEXI, MTFP1, CYP1B1, MYCL, GALNTL5, CCDC12, GPR141, YTHDC1, TULP2, SLC27A3, ARHGEF2, GSK3A, SLC9A1, QKI, NLRP3, LGALS3, ZFP36, NCOA7, UNK, AKT2, C12orf57, PPP4R3B, PILRA, GALNT5, PPRC1, IL17RA, CYREN, LRRFIP1, ZNF648, GPR84, ORM2, CLCN3, CELF1, RLBP1, KLF9, ZNF774, SLC35B1, TASL, ASIC2, UBE2R2, CCN4, USP36, TRABD, KRT80, GLT1D1, RNASET2, SAMHD1, ZNF747, TMEM252, ATG16L2, AMZ1, SYNE3, TMEM107, PJA2, PHF19, DGKZ, MDC1, SDF2L1, BNIP2, DYRK3, SH2B3, ZP3, KIF3C, GNLY, ZNF595, ARL17B, RCAN1, MPPE1, TAF12, ECHDC1, DDIT3, PARP16, SLC25A11, RFX5, ANP32A, MID1IP1, CMIP, HOXB3, ATF7, IQGAP1, RFFL, FCHSD2, TMEM11, SLC2A3, PROM1, CLIC1, LRRK2, LRRFIP2, LDB1, ILK, F2RL3, CD58, LEPROTL1, SELENOI, MAPRE3, KMO, ATG13, SLC19A1, IGF2R, ZFP36L1, GPR171, RNF5, NUP210L, SORT1, PPP1R10, ZNF217, IRF5, KIAA0930, SCYL3, HNRNPH1, SREBF1, PTPRH, ABCC1, IYD, NAA20, ARL8A, PTP4A3, FEN1, PSD4, TTR, HOXB4, NOL4L, ITGA5, DOK3, UCK2, RAPGEF6, PLEKHA2, NEK6, PSTPIP1, FRRS1L

Column: supplementary_data4_superenhancers_mjz114.xlsx-SE_genes_with_DE_ATAC-Unnamed_1
Caption: genes included those encoding cell lineage markers or transcription factors (Supplementary Figure S10 and **Data S4**)  Click here for additional data file
Genes (748): ASAH2, DSCAML1, IRF2BP2, CD2, ADGRG3, ENSA, PTP4A2, ZNF692, TRIM69, RAB10, RTN4, HBG1, GPR3, ARF6, CCDC97, LETM2, MAP3K8, EPG5, C10orf105, SNAP23, SLC9A8, ANKRD12, UNC13D, SNX9, TRA2B, AMZ1, MTFP1, GLT1D1, STAT3, SLC35E1, CPEB4, BEST1, BCLAF1, MMP23B, SETD1A, ARRDC3, TNFSF8, DENND2D, CHD9, PSTPIP1, PTPN7, SAMD4A, H2BC17, HVCN1, FDXR, TMPO, CHD1, CLCN3, TULP2, ALG2, P2RY2, RNF5, SLC35E2B, IGF2R, CHCHD4, GALNT2, ARL8A, GNAI2, H2AC7, AP3M2, CIAO2A, RNF220, NRROS, NKIRAS2, TXNRD2, MAN1A1, RCAN1, TK2, GLI4, ZC3HAV1L, PPT1, PTBP1, ABCC1, IL6, PLEKHA2, GPSM3, GHRH, NCF4, ZNF750, TXLNB, CISD2, CYTIP, SRSF4, ARHGAP11B, CYP2A7, FRAT2, MNT, CTDSP1, GPBP1L1, SH2B3, CCR1, TRIM55, ZNF764, SECTM1, SEPHS1, GNLY, SYNE3, SLC35B1, CREB3L2, NBAS, PROM1, PLEKHG2, NFE2L2, IGF2BP1, LOX, RBM39, TRIM25, TKFC, GFOD1, KIAA0930, UBE2D3, GPCPD1, YDJC, GPR84, SCGB1A1, BAX, DDB1, KLHL6, TPCN2, NFAM1, AMZ2, RAB8A, INTS13, NEK8, GGA2, CALM2, HDGF, ALDOA, PFN1, GSAP, ERF, ENO1, SLC71A2, RBM4, HBG2, YY1, PPIF, PLEK, ABCC6, FEN1, HK2, EWSR1, TRIM8, HMSD, DGCR8, JADE2, COX4I2, MAZ, HOXB1, CD180, BCL6, NFKBID, XCR1, WEE1, SKIDA1, ICAM4, EIF4A1, ACTR3C, SLC46A2, GATAD2A, PILRA, MED15, NCOA7, ZBTB17, TMA16, FGR, MRLN, GRB2, CYRIB, SMCHD1, MSL1, CLIC1, MDC1, PTPN1, MARK3, IER2, SMARCD2, GPR141, ILK, DDX39A, BANP, HLA-DMA, ATXN7, CASS4, FAM133B, CD74, XXYLT1, ST8SIA6, H2AC20, CCNT1, APOLD1, ZNF696, DBNDD1, RNF123, PTPN2, CNBP, C5orf58, LRP12, PNKP, TMEM107, TASL, DARS1, RPL35, SH3TC1, RSPH9, RPN1, BCL2L13, SMCO1, TFRC, F2RL3, RANBP1, ATG13, THUMPD1, SELENOI, PHF21A, MNDA, MYLK4, CELF6, CCN4, HAAO, ST6GAL1, LPXN, MYCL, CARD19, EHD1, CRELD2, WBP2, ATF7, DYNC2I1, HNRNPC, PRP4K, GAPDH, HRH2, FARSA, USP36, OR4D9, PPP1R10, RSPH1, IL17RA, ARL5A, ELL, H2AC15, ARL8B, MBNL2, AGPAT3, EED, NFKBIA, ZNF436, USF1, TMEM252, PROC, ARL17B, C14orf93, H2AC19, TXNIP, GHSR, PTTG1IP, VILL, IQSEC1, PHF12, BACC1, DDX42, UCK2, SSR1, COQ2, TET3, HSPA5, GLYAT, MAG, BCL2A1, SRSF5, IRF5, ETV6, CHMP2A, PIGV, ZNF526, PGS1, RNF135, RMC1, PSD4, SMG9, RUNX1, GPR171, EPB41L3, C21orf58, CPSF7, BCOR, ATG7, ZNF217, OR2B11, MARCHF3, AKIRIN2, LRRFIP2, CTRC, PPCDC, C21orf91, LRRC17, RLBP1, TNFAIP3, HLA-DRB1, KANSL1, KAZN, ZNF774, C20orf203, SYVN1, NUP210L, ATOH8, RASSF5, MBOAT1, C8orf44-SGK3, SLC25A11, SMG7, SEC22B, FCGR2B, NEK1, PTGER2, USP34, FRRS1L, SLC25A19, EPGN, GPR137, SMYD3, BUB1, AFF1, CYRIA, USP10, EGFL7, TLR6, ZNF595, SORT1, SLC19A1, ARHGEF2, HNRNPD, SCO2, DRC7, MYL12A, USP35, DYRK3, PTP4A3, RBM7, SRSF3, SLC16A3, CPB2, MAP1LC3B2, CERS2, EFHD2, FTL, LSM10, CALML5, UNK, TUBB, RIC8A, IRF2, KRT80, DOK3, HSPA1B, CAPN2, ZKSCAN3, IGLL5, CHD4, GTPBP2, SELENOO, PEDS1, PCNT, TLR2, TP53, H4C14, CCDC200, ASH1L, PPP4R3B, CTSZ, PISD, HNRNPH1, YY1AP1, NUDT4B, SIRT4, TMC6, ARID1A, DPY19L1, AK2, MINDY1, MRPS10, COLGALT2, TMOD3, HCST, FCGR3B, HOOK2, RPP14, NLRP3, DPYD, RHOQ, DDIAS, H4C15, PTPN12, ZSWIM7, LITAF, SRSF10, ORM2, FRAT1, SLC1A5, PPRC1, EVL, WRAP53, PDE4DIP, PJA2, PICALM, MPPE1, ARHGAP6, MEIS1, ZFP36, USP32, UBAP2L, METTL2B, CEP170, PTPN6, KLF9, SPTBN5, USP20, MAPRE3, P2RY6, MCFD2, USP15, SLC20A1, PYCR2, DHRS7B, GPR65, AP5Z1, TMEM11, SLA, DUSP10, CASP1, CYP21A2, FUZ, YWHAG, PTMA, CSGALNACT2, TANK, NR1D1, ARSG, SRSF1, GPX1, KLF6, KLLN, PPP1R3E, CORO6, TAF12, LTC4S, RBM14, TXNRD1, IL10RA, ACTN4, SIRT7, LMNA, CCDC117, METTL9, PPFIA3, IYD, MIDEAS, TRABD, MED25, TTR, ZNF768, NBR1, EAPP, LOC100533997, CYTH4, ZNF648, ST3GAL2, CLEC10A, FAR2, TRMO, INSYN2B, STT3B, NCOR2, B4GALT6, SMIM3, LY86, CBFA2T3, ZNF747, MPZL3, MAFB, PRKCZ, FAM107B, SACK1A, GALNTL5, BICD2, HNRNPF, UBE2R2, SAMHD1, NRDC, SEC62, PHF13, SSBP4, KIF3C, MCL1, DTNBP1, HOXB3, ARAP1, EEF1G, YTHDC1, MYO9B, DHRS3, AKT2, ATG16L2, DCAKD, LPAR6, FSCN1, STPG4, LEPROTL1, TCIRG1, NOTCH1, RALGDS, LDB1, IRF4, ASIC2, PTGES3, MAP3K1, PCBP1, NPR3, AGO4, MGRN1, SPAAR, NFYC, LRRK2, PTPRH, RFX5, GADD45A, PNRC2, TPTEP2-CSNK1E, PARP16, F11R, SLC15A4, BLOC1S4, CR1L, SPMIP3, SLC12A6, WDR1, ZFP36L1, GM2A, MDM4, MLEC, STXBP5, PWWP2B, CTNNBL1, ARPC2, MIMS2, FBRS, RFFL, DOCK2, CCND3, RNF19B, SELL, RTN2, COL8A2, LAPTM4A, CD300LB, TNRC18, ITGA5, IL40, MAD2L1BP, FERMT3, SETD1B, HSP90AB1, SLC43A2, ZC3H4, CCNL1, RPS3, SETD5, NEK9, BAZ2A, H2AC18, PIK3CG, H4C8, MSI2, ARL15, KCNJ1, KDM6B, PPP4C, ECHDC1, RPS9, PPP1R15B, PTRH2, FAM117A, GSK3A, SCYL3, CELF1, THAP2, CD58, WDFY1, SPOP, SLC37A2, MUS81, DHX16, IFT80, ANKRD13D, RPS6KA1, SPEN, HMBS, RHOB, PPIL4, TNFRSF10B, CIB3, COPS5, GNAL, RPL27A, CCDC85B, GSG1, MAT2A, B2M, CYREN, PPP1R15A, QKI, CMIP, PLAC8, TAGAP, RPRD2, OSTF1, BNIP2, PTRHD1, CCM2L, RASGEF1B, SLC27A3, EMP3, ANP32A, MID1IP1, HOMEZ, GDF15, RNASET2, ZP3, HOXB4, NBPF10, SLC29A3, DNAJB12, CD93, STARD13, ZGLP1, FXYD2, GPANK1, FCGR3A, INKA1, NFE2, NAA20, GNA15, GATD3, PEDS1-UBE2V1, LGALS3, ITGB2, MACC1, GLRX, ZC3H7A, UBC, GNAQ, TBC1D22A, CLN3, HTR1F, HCK, OR6N2, SH2D6, SLC2A3, AMD1, S100A11, FNDC1, ATOX1, KLHDC10, CHMP1B, GALNT5, APLP2, MPEG1, SPG7, ORC1, MTMR6, FBXL22, MANBA, PIM3, ATXN7L3B, DGKZ, DEXI, FBXL5, N4BP2, H2AC8, CRTC2, NEK6, CEP295NL, TGFBR2, TSPAN14, CEBPA, RFX3, NIBAN2, PHF19, OR2V2, NFX1, TRPS1, SRSF11, ZNF474, IQGAP1, AOAH, HECTD1, PPP4R3A, DNAJC9, KMO, CCDC12, RAPGEF6, SLC9A1, HOXB8, YPEL1, LRRFIP1, ADORA3, ZBTB7B, PLAC9, CYP1B1, FCHSD2, RSRP1, ABHD16A, DDIT3, HIRA, LRRC27, WDFY2, SDF2L1, SPIDR, SQOR, TMPRSS5, PRKCD, MACO1, AP2A1, CAP1, ZBTB7A, GNB1L, MLLT6, UBALD1, GATA2, LRRN2, MYBPC3, HOXB9, NINJ1, CX3CR1, ALDH2, NOL4L, IZUMO4, FGD2, C12orf57, CRTAM, EPM2AIP1, SREBF1, EMSY, IFNGR2, CD46, BTN3A3, DYRK1A

Column: supplementary_data4_superenhancers_mjz114.xlsx-SE_genes_with_DE_RNA_ATAC-Superenhancer_and_associated_genes_altered_in_RNA_and_ATAC_seq_in_STAG2-null-A_cells
Caption: genes included those encoding cell lineage markers or transcription factors (Supplementary Figure S10 and **Data S4**)  Click here for additional data file
Genes (825): CSNK1A1, OGDH, LYZ, ATP8B4, CELSR1, ICAM5, CKAP2L, RBMS1, PRKCB, EYA3, H2AX, ARL6IP5, CTCF, SP100, LUC7L3, DYNLT1, MPP1, GALC, CD302, PIP4K2A, TRAF3IP3, ITPRIP, DGCR2, SNX10, MFSD1, C1orf167, AIM2, PGAP2, CRYBG1, RAB31, NDUFV2, MBD6, UBE2L3, CYTH1, LAMTOR3, GNA12, RNF146, NUDT3, SEMA4C, MBP, CDKN2C, LSM3, CROCC, IDS, RHOC, PIWIL4, ASH2L, PLXNB2, ADORA2B, ANTXR2, HDAC6, ASIC3, FYN, RCC1, GYPC, VSIR, CD44, TRAPPC3, RPL37, RAB14, S100A10, ARRB1, DPEP2, CD53, ESYT2, DNAJC6, HBE1, CGGBP1, NRM, KMT5A, CCN6, ST14, HEXIM1, SLC7A5, MTHFR, RXRB, CUX1, MEGF9, GAB2, ZNF438, SERTAD2, BCL11A, UNC119B, DIAPH1, TAF10, KCTD6, BCAT1, LIMK2, CHI3L2, SDCCAG8, ADD1, ARHGAP26, TACC1, VCAN, PHF20L1, CASP2, AMN1, AMPD2, DUSP1, MOB3B, PIAS4, BACH1, ANKRD28, GARS1, SAMSN1, ZNF408, WSB1, TBC1D1, PSAP, DOCK5, NEK7, RNF130, DENND4B, DMXL2, CTSD, ZNF175, SLCO3A1, ANKRD44, RIPOR1, AKT1S1, SGMS2, RREB1, AMDHD2, SLC2A1, MTSS1, ADPGK, BTG2, CCR3, OXA1L, HAVCR2, GAB3, RSL24D1, ACTMAP, LIPC, USP1, INPP4A, MBNL1, LTA4H, PPP3R1, CERK, TMEM273, PI4KA, AP2B1, CLEC3B, PCMTD1, ITGAX, VASP, LYST, RNF213, CEBPD, ZMIZ1, CABCOCO1, ITM2B, CXXC5, MAP3K5, HAPSTR1, SESN3, QTMAN, NRSN2, CFAP45, CDC42, CFAP126, HRC, KCNAB2, UTP11, CSF1R, ISYNA1, RAC2, BCR, RILPL2, MXD1, BCL3, FIGNL1, TGFBI, TNFSF13B, IL1RN, ERG, UCP2, PFKFB4, TXN, TRERF1, ATXN1, NR1H2, ARL6IP1, ZNF365, CPT1A, GRK7, ADA2, S100PBP, FOSL1, IRF1, ZNF385A, ZC3HAV1, EIF1, MAX, KDM3B, SMARCA2, MS4A6A, USP48, PTK2B, DAP, TNK2, LEPROT, PBX2, ARHGAP18, IDH2, FNIP2, MAPK14, CCDC69, ARID5B, TMEM209, CREB3, GSE1, AP5S1, PDIK1L, FOS, TNFRSF1A, CEP95, BMP10, ARHGDIB, LDLR, LIMD2, PDZD8, MARCHF7, F2R, PFKFB2, MEPCE, LCP1, ANXA6, H2AC11, TRIB3, COMT, RAB27A, HNRNPUL1, STON2, ITGA9, LPAR5, ZDHHC7, KLF4, PRR14, CELF2, SAXO6, WDR81, STRIP2, SLC6A6, SRGN, IFNGR1, PRSS8, CD86, DICER1, ATPSCKMT, SLC25A42, MPC2, MARCHF1, PDE4B, GNG2, CD55, MPDU1, FDFT1, SLC3A2, NUDT16, MRGPRE, COTL1, NSF, MAPK1, PRKAR2B, ORAI2, FTH1, TPP2, TBC1D17, CTSB, KAT8, TNXB, MED13L, SDCBP, HIP1R, ZNF706, TM9SF4, TANGO2, PLBD1, SLC25A37, SCARB1, SPI1, TRPM4, SMIM29, BCL2L1, CBX3, TTC32, MYH9, ADCY7, MYB, RALY, TPP1, PI4KB, ZFP36L2, XBP1, C10orf71, HMGB1, CDC42EP3, TBC1D14, SLC35F6, PKM, VAPA, DAPP1, KLF13, FLI1, HOXB2, AARS1, SH3BGRL3, FOSL2, ADAMTS14, NEDD9, ARL4A, DNAJB4, SCRT2, SLC25A25, MAML1, HSPA6, MTURN, STK17B, PRCP, ZNF521, ANO10, ARVCF, EPB41, MANBAL, DDX21, SEPTIN9, KBTBD2, TOP3A, ST3GAL1, USP3, SH3BP5, FGD4, RHOH, CCNY, ARHGAP1, JUNB, CXCR4, CFL1, MAPK13, PRUNE1, SLC22A23, LCP2, NET1, KIAA0232, PMFBP1, MAFG, PRDX2, OR2AT4, PREX1, NT5C2, UBP1, H3-3B, E2F3, SSH2, PIK3CB, NACA, KCTD20, PIK3CD, SRXN1, UCP3, TXN2, CTDSPL, CCDC88C, LRRC61, CUBN, ATP6V0A2, KDM2A, CAST, CSRNP1, DENND4A, OTULINL, STAG2, TBL1XR1, IPCEF1, GDPD5, ODAD1, RASSF2, ZDHHC19, ANKDD1A, HNRNPL, THAP7, HEMGN, SNAP29, ANKRD40, PIK3C2B, ALOX5, BRD2, HIPK2, STIM1, VPS52, SUMO3, NCF2, MAPKAPK2, RPL32, CLTC, STK10, MIER1, RHOG, CDC42SE2, TBPL1, CTSH, TTC7B, GRK2, BTN3A2, JMJD1C, TM9SF3, ARHGAP22, SLC39A1, NFATC3, SP3, SHC1, ACTR3, THBS1, CDK17, IQGAP2, TAOK3, PHKB, PRAME, ANXA4, CRKL, SPPL2B, STARD10, HSPG2, SDF2, AKAP13, ZNF106, CDK9, VCL, RHBDF2, ANXA2R, MFSD2B, H1-2, TUBB1, SLC29A1, IFI16, DDR1, ATOSB, WBP1L, YEATS4, SYK, PLAUR, STK4, SBNO1, SGMS1, FHAD1, GP6, LAPTM5, SLC37A1, LRRC41, TNFAIP8, DDX3X, NECTIN4, TBC1D2B, ANP32B, FAM20B, S100A9, RAPGEF1, GK, TPBGL, TOR1AIP1, BMF, CLN8, TMEM170B, KIAA0513, VPS37B, RAC1, ARHGAP11A, CDKN1A, CD109, MEMO1, ASMTL, DRC10, LAMTOR1, CD34, SNX18, RAF1, SMAD3, PLEKHO2, ADGRV1, SLC1A2, POLR3GL, KMT2E, SESN2, HIVEP1, MYCBP2, KLHL36, UCHL5, ADGRF3, DEDD2, SNRPA, YIF1B, COL14A1, P2RX7, ANGPT1, ZKSCAN5, COPG1, STX11, BAZ2B, HPS3, KIF18A, AGPAT1, MPHOSPH9, TLCD1, JARID2, ELF1, NINJ2, PRTFDC1, HMGA1, LYN, JUND, STAT5A, CBX5, ACSM3, PPP1R18, FOXO3, CAPG, PLEKHA4, MYO1D, FADS2, TMSB4X, ELMO1, DSE, ATP6V0C, PIK3AP1, TAGLN2, SMCO4, SUSD1, AKNA, RAB7A, GRAP2, IKZF1, ADGRE5, CDCP1, SPTLC2, PPP2R5C, CHST11, ERCC1, STX10, HMMR, TFPI, NRIP1, GABPA, PHTF1, MRPL35, ZMIZ2, CSK, MSH5, C4orf36, ADRB2, DRC8, LRBA, LY6G5C, DAP3, NFKBIZ, CDC42SE1, TTLL4, TMEM43, TPCN1, STAT5B, DOCK8, ZBTB38, PAN2, CFLAR, HSD17B4, DDX17, RXRA, TMEM98, DPH6, FLNC, FNBP1, ITGA4, ARMC5, SEMA4A, SH3GL1, CDK6, MKNK2, TNIP1, ZMYND8, SP1, KIAA2013, TAL1, SORL1, LRRC8D, LONP1, PIM1, SSH1, ERGIC1, AHNAK, PDCD6IP, ELK3, SNX1, FOSB, ERV3-1, RUNX2, KMT2C, SLC39A13, MATCAP2, PTPRC, BCL9L, MAML3, HM13, MYEOV, DGKG, DDIT4, TMEM71, MACF1, CORO1C, TPM3, CREB3L1, NOTCH2, LIMS1, RNF168, CNST, SLC7A11, MYLIP, RUMY2, AFDN, RFX2, SDHB, LRRC8B, DXO, FNDC3B, RARA, RIPOR2, ZNF267, SMAD6, RFX1, PIK3R1, TLE4, ZSCAN5A, LARP1, NAPSA, RHD, GPR183, MDK, NDRG1, PPP1R35, FUBP1, RHCE, AGO1, PNMA1, FHL3, MAP3K3, TMEM245, MLXIP, C1orf116, MRPS18B, NAGK, PRKAG2, UFD1, SH3KBP1, GLIPR1, CPED1, DNAJB6, PDPK1, PLEKHO1, RAB11FIP1, MEF2D, ITPKB, ANK1, PTPRJ, CBX8, RAB8B, LRRC8C, CIC, MYO18A, FYB1, TP53BP2, YPEL2, TET2, WASF2, GART, TAB2, MSL2, EXOSC8, TBXAS1, MAP3K7CL, RCSD1, VEGFA, KCNK5, CAPRIN1, MARK2, MSN, MAT2B, PPM1F, TLK2, PBXIP1, SIRPA, COL9A2, RHOBTB3, ANKRD55, LRRC40, MAP2K3, KLHL21, PLB1, RPS8, THEM4, CANX, DENND3, ABHD2, PPP6R1, EMILIN2, STK40, SULF2, CD99, CYB561, UBAC1, PITPNA, SASH3, B4GALT5, ATP5IF1, RELT, SIK3, ZNF718, EREG, DPYSL2, RAB11A, THEMIS2, SNRNP35, LARGE2, MGAT1, B3GNT2, CDH23, NR4A2, SLC6A9, PSMB5, RAP1GAP, CALR, BRF2, H2BC12, PLA2G6, YES1, AGTPBP1, DKC1, IFI6, ANXA2, ATXN2L, ANXA1, SECISBP2, CNTRL, PTEN, KCNJ15, DCTN4, RICTOR, RTL5, UPP1, FOXN2, GMPR, LMNB1, ZNF395, PLEC, ARHGAP15, BBC3, MAPRE2, IL6R, METTL15, SLC2A9, CDC42BPG, CAPZB, HK1, STK24, PSMG4, LYL1, SIGLEC9, UBA6, FURIN, FAR1, TARS1, SPTBN1, PTAFR, TBATA, RUMY4, TOM1, SMAP2, CMTM7, ICAM2, TMEM158, RPL13A, DUSP22, GNB1, BTBD19, OTUD5, MICAL2, GRK3, HAUS8, TEC, CMTM6, MEF2C, ERMAP, IL4R, TKT, CASP8, PBDC1, FOXN3, SH3BP2, RBM47, FAAP20, TM7SF3, ITPR1, THRA, IMMT, PNRC1, MTPN, SUSD6, KNTC1, DAPK1, LMO2, NID1, NES, CD69, VSIG4, GSN, WIPF1, TIMP2, FAM78A, TXNDC2, ARIH1, PXN, B3GALT4, KIF22, PLXND1, RNF144B, TREM1

Column: supplementary_data4_superenhancers_mjz114.xlsx-SE_genes_with_DE_RNA_ATAC-Unnamed_1
Caption: genes included those encoding cell lineage markers or transcription factors (Supplementary Figure S10 and **Data S4**)  Click here for additional data file
Genes (822): IFI6, NCF2, ATP6V0C, EXOSC8, HNRNPL, SEMA4A, CD69, SH3KBP1, RELT, ST14, MAT2B, PTPRC, MS4A6A, PI4KA, MEF2C, FAM78A, NT5C2, LRRC40, TNFSF13B, KIF18A, COMT, NDRG1, RPL13A, POLR3GL, TBC1D2B, MLXIP, TPBGL, LY6G5C, SLC7A11, CXCR4, HPS3, DDR1, MAPK1, ORAI2, STON2, CD302, SRGN, TARS1, MYEOV, CMTM7, KCNK5, CEBPD, F2R, TMEM43, RUNX2, CSNK1A1, SLC1A2, RBMS1, LUC7L3, ERG, PPP1R35, GYPC, STAT5B, BCL9L, DUSP1, JUNB, AKT1S1, USP48, COL14A1, CNST, SLC22A23, ZNF718, ZNF408, SUSD1, UBE2L3, CDC42SE1, ARL4A, PBX2, BRD2, FAAP20, RHOBTB3, FOSB, LAMTOR3, CGGBP1, ELK3, FHL3, KMT2E, KIAA0513, B4GALT5, DNAJC6, RAB11FIP1, HM13, METTL15, PTEN, MGAT1, PTK2B, GRK7, BCAT1, SDHB, PNMA1, UNC119B, ANXA2, CTSH, P2RX7, SLC3A2, BCL11A, IFNGR1, UBA6, NSF, MAPRE2, PDE4B, RCSD1, MEMO1, FHAD1, ELMO1, ARMC5, STK4, ANXA6, EMILIN2, PRR14, NECTIN4, CAPZB, ZNF267, STK10, DDIT4, ARHGAP18, GPR183, ZNF175, LARGE2, CDC42BPG, CAPRIN1, AARS1, RIPOR1, HSD17B4, SERTAD2, HDAC6, RICTOR, TMEM245, SMARCA2, DDX3X, LIMS1, SLC2A1, BCR, B3GALT4, CDC42, H2BC12, ZMIZ1, CTDSPL, ANXA1, SNX18, PRDX2, STK17B, ZNF706, MARCHF1, XBP1, ADAMTS14, ERGIC1, TACC1, SLC6A9, ANKRD40, SSH2, CERK, RSL24D1, SEPTIN9, LONP1, TRAF3IP3, DCTN4, LYL1, DIAPH1, H1-2, RAB27A, KLHL36, C1orf167, BACH1, AKNA, RHOG, TPCN1, MEF2D, TOP3A, STK40, SGMS2, SH3BGRL3, C4orf36, SYK, RREB1, LRRC8B, SLC7A5, LMO2, TMEM209, ZBTB38, RUMY4, LEPROT, SLC2A9, NRSN2, ARL6IP5, TLCD1, AP2B1, CYB561, SORL1, IMMT, LYST, GK, TIMP2, ANTXR2, TNFRSF1A, RFX1, SLC25A42, CNTRL, OGDH, ZNF521, RAB7A, MSN, HMGA1, YIF1B, NAGK, YEATS4, STARD10, CD55, ADRB2, GMPR, SNX10, LYN, RAC2, SULF2, BMP10, CSK, ADGRV1, NEK7, RPL37, B3GNT2, CSF1R, ZNF438, RXRA, ASIC3, TFPI, TPP1, TXN, FYN, GNA12, STAT5A, TBXAS1, RAB14, AMDHD2, GAB2, PAN2, CPT1A, PFKFB4, PIP4K2A, PDCD6IP, PKM, JARID2, FOSL1, PIAS4, VPS52, OTULINL, YPEL2, ZDHHC7, PLXNB2, INPP4A, OR2AT4, TXN2, CBX5, CPED1, ARHGAP15, CTSD, WSB1, SMAD3, SMAP2, NRIP1, NOTCH2, HK1, ITPRIP, ZNF395, C10orf71, MYH9, PTAFR, PDZD8, STIM1, THEM4, TUBB1, CFLAR, AMPD2, BTBD19, MAP3K5, MAX, SNRNP35, NR1H2, ZMYND8, KIAA2013, KBTBD2, KMT5A, MIER1, NRM, JUND, SEMA4C, E2F3, DRC8, NACA, TXNDC2, LCP2, SCARB1, PIK3R1, ERV3-1, PSAP, ELF1, MAP3K3, SMAD6, MACF1, DPH6, SLC37A1, UBP1, CBX3, RASSF2, DAP3, CELSR1, CIC, NDUFV2, DOCK5, MARK2, GSN, CDK9, VSIG4, TM7SF3, SAXO6, LRRC41, MXD1, RAC1, TAL1, TBPL1, DKC1, CABCOCO1, CELF2, ERCC1, MOB3B, CRKL, LRRC8C, KCTD20, GSE1, TTC32, VCL, CDK6, CHI3L2, ANKRD44, MBNL1, COTL1, WIPF1, SLCO3A1, UTP11, FOS, ANXA2R, LMNB1, PSMB5, UPP1, SLC29A1, FAR1, SSH1, MSL2, RNF168, ISYNA1, TMEM158, COL9A2, PCMTD1, PIWIL4, SESN3, PLXND1, PPP3R1, ZNF106, ATP6V0A2, SPI1, H2AX, ACTMAP, ATP8B4, DSE, MANBAL, ICAM5, NINJ2, RCC1, HSPG2, CDKN2C, SPTBN1, ATXN2L, KCNAB2, DPYSL2, ALOX5, GP6, ZC3HAV1, SASH3, TMSB4X, ANK1, H2AC11, ODAD1, PRCP, VSIR, PXN, MAPK14, HAVCR2, NUDT3, CFAP45, CASP8, CROCC, ADD1, DAPK1, RAF1, CD44, ZKSCAN5, FOXN2, TKT, MFSD1, IRF1, ACTR3, TRAPPC3, ASH2L, SH3BP5, LCP1, RHOC, SIRPA, SDCBP, HEXIM1, ZFP36L2, RILPL2, FDFT1, ATOSB, EREG, TTC7B, LDLR, SDF2, FLNC, CXXC5, ATXN1, CDK17, TOR1AIP1, FUBP1, ANKRD28, CREB3, BAZ2B, DAP, NUDT16, WBP1L, GABPA, ADCY7, LYZ, CCR3, VCAN, ANO10, SRXN1, STAG2, CKAP2L, TBC1D14, PIM1, MAPK13, RPL32, PHKB, PMFBP1, MARCHF7, KMT2C, SGMS1, CSRNP1, LTA4H, RPS8, THBS1, CLEC3B, USP3, IDH2, TAGLN2, PLBD1, PPP1R18, MED13L, IQGAP2, UBAC1, SAMSN1, OTUD5, PRKAG2, COPG1, WASF2, PLEKHO2, RHOH, IL1RN, MAML1, CFAP126, PHF20L1, KLF4, ADGRF3, RAB11A, GNB1, MTHFR, ARHGAP1, ABHD2, PIK3AP1, HIP1R, ANGPT1, CBX8, RARA, ARID5B, SECISBP2, LAMTOR1, MPC2, SDCCAG8, DDX17, MAP3K7CL, TLE4, TAF10, FIGNL1, FYB1, CTCF, HBE1, TANGO2, TBATA, TBC1D17, TNIP1, RAP1GAP, ITGA9, ANXA4, NFKBIZ, DENND4B, GRK3, ARHGDIB, CAPG, SNAP29, LRBA, KLHL21, TPP2, IKZF1, SP1, UCHL5, RNF146, ICAM2, TMEM98, TLK2, MEPCE, SPPL2B, BTN3A2, NFATC3, CTSB, PPP2R5C, TNK2, ITGA4, GRAP2, RNF130, THAP7, CALR, SUSD6, CDKN1A, ASMTL, HOXB2, MPHOSPH9, PRAME, ERMAP, DENND3, RNF213, PTPRJ, CANX, SLC25A25, VASP, CCNY, TBC1D1, FADS2, CDC42SE2, FURIN, ITPR1, PI4KB, PLEC, CDH23, ARHGAP11A, STX11, PNRC1, ITPKB, HEMGN, STK24, ARIH1, KDM2A, KIF22, DRC10, TAOK3, UCP2, HAUS8, TPM3, MAP2K3, AKAP13, MTSS1, PLB1, RNF144B, RTL5, RXRB, SLC25A37, SPTLC2, ITGAX, DYNLT1, SH3BP2, TMEM170B, CASP2, QTMAN, UCP3, SNRPA, PSMG4, FOSL2, FOXO3, THRA, CCN6, CDCP1, SNX1, RAB8B, KCTD6, LRRC8D, MFSD2B, PRSS8, SLC6A6, PGAP2, SP3, ATPSCKMT, RBM47, BCL3, IL6R, PHTF1, ADORA2B, MRPS18B, PBDC1, PRTFDC1, HMMR, PDPK1, CEP95, S100A9, TMEM273, THEMIS2, SLC39A1, FGD4, ARHGAP26, GART, ADPGK, GLIPR1, ARRB1, SBNO1, LAPTM5, IDS, CORO1C, PLAUR, DICER1, PLA2G6, TRERF1, TAB2, CD53, DAPP1, ARVCF, DPEP2, TET2, HIPK2, MEGF9, LRRC61, SP100, RALY, ACSM3, KNTC1, ST3GAL1, PRKCB, MICAL2, GRK2, MATCAP2, MTPN, PIK3CB, MYO1D, MKNK2, ZMIZ2, MRGPRE, FNBP1, PLEKHO1, PFKFB2, CYTH1, DGKG, CFL1, PRUNE1, ESYT2, AFDN, DGCR2, STRIP2, PBXIP1, FLI1, STX10, VAPA, ZDHHC19, TM9SF3, MYLIP, GAB3, DNAJB6, CD34, DXO, MDK, CCDC69, HMGB1, DUSP22, TREM1, CD99, DOCK8, PRKAR2B, VEGFA, SUMO3, LIMK2, MYB, PIK3CD, TMEM71, AMN1, MBP, TBL1XR1, MRPL35, RIPOR2, CREB3L1, FOXN3, ARL6IP1, IL4R, ZNF365, MAFG, ADA2, UFD1, TM9SF4, RHBDF2, S100PBP, GDPD5, IPCEF1, IFI16, MSH5, ZSCAN5A, SIK3, BMF, ZNF385A, GALC, WDR81, FTH1, TEC, ARHGAP22, ATP5IF1, SH3GL1, NID1, RFX2, LPAR5, CLN8, CLTC, KCNJ15, NAPSA, KIAA0232, LSM3, HNRNPUL1, BCL2L1, MAML3, FNIP2, NET1, VPS37B, RHD, DNAJB4, BRF2, DEDD2, RUMY2, ANP32B, LIPC, MAPKAPK2, HIVEP1, TGFBI, KLF13, YES1, PITPNA, TOM1, CMTM6, JMJD1C, HSPA6, S100A10, RHCE, CUBN, SMIM29, OXA1L, NR4A2, H3-3B, FAM20B, ITM2B, KDM3B, DMXL2, MPDU1, PLEKHA4, TNXB, TRIB3, RAB31, AGPAT1, AGTPBP1, MBD6, BBC3, BTG2, LIMD2, ANKRD55, LARP1, FNDC3B, TP53BP2, GNG2, NEDD9, CD86, MPP1, AIM2, PPP6R1, MTURN, AP5S1, SIGLEC9, MYO18A, SHC1, PIK3C2B, AGO1, MYCBP2, EYA3, HRC, ANKDD1A, EPB41, KAT8, PREX1, SCRT2, RAPGEF1, SLC35F6, C1orf116, HAPSTR1, SMCO4, CD109, EIF1, CHST11, PPM1F, TRPM4, NES, CCDC88C, DENND4A, CDC42EP3, SLC39A13, PDIK1L, SESN2, USP1, DDX21, CUX1, TTLL4, CAST, AHNAK, TNFAIP8
